Paper: PMC10126922
Source: Rummagene, which extracts columns of genes from supplementary tables. Genes are given as human symbols even where the study used another organism, and not in the table's order.

Column: mmc1.docx-0-ABCB1
Caption: Supplementary material
Genes (26): ATG2B, BCORL1, BTK, CD58, CHD2, CTCF, DNMT3B, EPHA7, FBXW7, GNA13, HLA-A, IGLL5, JAK2, KMT2D, MCL1, NF1, NT5C2, PIK3CD, PRKCB, RAD21, SBDS, SMARCA4, STAT3, TERT, TRAF3, XPO1

Column: mmc1.docx-0-ABL1
Caption: Supplementary material
Genes (26): ATM, BIRC3, CALR, CD79A, CHD8, CUX1, DTX1, EPOR, FGFR3, GNAI2, HLA-C, IKZF1, JAK3, KRAS, MED12, NFE2, P2RY8, PIK3R1, PRKD2, RASA2, SETBP1, SMC1A, STAT5B, TET1, U2AF1, ZAP70

Column: mmc1.docx-0-ANKRD26
Caption: Supplementary material
Genes (26): ATRX, BLM, CARD11, CD79B, CIITA, CXCR4, DUSP2, ETNK1, FLT3, GNAS, HLA-DMB, IKZF2, JUNB, KRT20, MEF2B, NFKBIA, PALB2, PIM1, PRKDC, RB1, SETD1B, SMC3, STAT6, TET2, UBE2A, ZBTB7A

Column: mmc1.docx-0-APC
Caption: Supplementary material
Genes (26): B2M, BPGM, CBL, CDC25C, CDC50A, CNOT3, CYLD, EBF1, ETV6, FOXO1, GNB1, HNRNPK, IKZF3, KDM6A, LCOR, MFHAS1, NFKBIE, PAX5, PIM2, PRPF8, RBBP6, SETD2, SMO, SUFU, UBR5, ZFP36L1

Column: mmc1.docx-0-ARID1A
Caption: Supplementary material
Genes (26): BACH2, BRAF, CBLB, CDKN1A, CREBBP, DDX3X, EED, EZH2, FYN, GSKIP, HRAS, IL7R, KIT, LMO2, MPL, NOTCH1, PDGFRA, PLCG1, PRPS1, RELN, SETDB1, SOCS1, SUZ12, TMSB4X, USP7, ZMYM3

Column: mmc1.docx-0-ARID1B
Caption: Supplementary material
Genes (26): BCL10, BRCA1, CBLC, CDKN1B, CRLF2, DDX41, EGFR, GAB2, H1-2, HUWE1, IRF2BP2, KLF2, LTB, MTOR, NOTCH2, PDGFRB, PLCG2, PSMB5, RHOA, SF1, SP140, SYK, TENT5C, TNFAIP3, VAV1, ZNF292

Column: mmc1.docx-0-ARID2
Caption: Supplementary material
Genes (26): BCL2, BRCA2, CCND1, CDKN2A, CSF1R, DIS3, EGLN1, FAS, GATA1, H1-3, HVCN1, IRF4, KLHL6, LYN, MYC, NOTCH3, PDS5B, POT1, PTEN, RPL10, SF3B1, SPEN, TAL1, TNFRSF14, VHL, ZRSR2

Column: mmc1.docx-0-ARID5B
Caption: Supplementary material
Genes (25): BCL6, BRIP1, CCND3, CDKN2B, CSF3R, DKC1, EGR1, FAT1, GATA2, H1-4, ID3, IRF8, KMT2A, MAP2K1, MYCN, NOTCH4, NSD2, PHF6, PPM1D, PTPN1, RRAGC, SGK1, SRP72, TBL1XR1, TOX

Column: mmc1.docx-0-ASXL1
Caption: Supplementary material
Genes (25): BCL7A, BTG1, CCR4, CDKN2C, CSMD1, DNM2, ELANE, FAT4, GATA3, H1-5, IDH1, ITPKB, KMT2B, MAPK1, MYD88, NPM1, PIGA, PRDM1, PTPN11, RUNX1, SH2B3, SRSF2, TCF3, TP53, WT1

Column: mmc1.docx-0-ASXL2
Caption: Supplementary material
Genes (24): BCOR, BTG2, CD28, CEBPA, CSNK1A1, DNMT3A, EP300, FBXO11, GFI1, HAX1, IDH2, JAK1, KMT2C, MAX, MYOM2, NRAS, PIK3CA, PRF1, PTPRD, SAMHD1, SH2D1A, STAG2, TPMT, XBP1
